Paper: PMC12647825
Gene lists read by software from the paper's tables and supplementary files (Rummagene). Names were converted to human gene symbols, whatever the organism studied; row order is not kept.

Column: 42003_2025_9071_MOESM2_ESM.xlsx-Fig_3a-Unnamed_1
Genes (51): HBEGF, INHBA, FGF7, EDN1, ARTN, LEP, CCL2, DPP4, CXCL16, SERPINB5, FGF2, CXCL8, VEGFA, PF4, IGFBP3, EGF, ENG, ANGPT1, IGFBP2, COL18A1, THBS1, MMP8, ANGPT2, GDNF, VEGFC, TIMP1, CSF2, MMP9, AREG, VASH1, HGF, IGFBP1, PRL, NRG1, ADAMTS1, TIMP4, F3, FGF4, PDGFB, PLAU, SERPINF1, ANG, THBS2, SERPINE1, PSPN, PDGFA, IL1B, TGFB1, FGF1, PTX3, PIGF
